Gene lists read by software from the paper's tables and supplementary files (Rummagene). Names were converted to human gene symbols, whatever the organism studied; row order is not kept.

Genes (8): CFDP1, AFAP1, DLG5, TEAD3, RPLP0, TNC, CHSY1, NEDD4
Column: 41467_2023_44451_MOESM18_ESM.xlsx-Blad1-Unnamed_1
Caption: least three gene prioritization analyses and replicated in the fibroblast SMR analysis (Supplementary Data **16**)  Supplementary Data 16

Genes (110): MSI1, SCRT1, DSTYK, CTTNBP2, ELL, CFTR, SDK1, HS3ST3A1, PXN, OPLAH, HSF1, PJA2, HSD17B7, TAB2, TMEM98, C8orf34, RAB31, GET4, EIF3E, TMEM177, DUXA, NFATC2, ATL1, PDGFA, LPIN1, SMIM2, RPLP0, ANTXR1, ATXN10, FGFR2, MYO1E, SUMO4, SFRP4, ITGA11, STARD3NL, RHEX, MAP4K5, EBF2, TMEM81, SACM1L, SUN1, EPB41L5, FAM20C, NME8, BHLHE40, LPP, ZC3H12D, MEOX1, DDR2, SAV1, TMEM170A, CYC1, GRINA, CFDP1, LDHAL6B, EPDR1, ADAP1, AVPR1B, MICAL2, BCAR1, ATP9A, TNC, ZNF805, ISG20, GPR141, RBKS, KDR, PARP10, ATE1, UST, AGO2, MTOR, EXOSC10, PLA2G1B, RUMY1, NEDD4, ISYNA1, WNT2, PTPN4, MRPL52, TRIB2, PTK2, SLC7A7, SLC6A20, ZBTB40, TFEB, MASP2, WNT7B, AURKC, MYO1D, TMCC2, LIMD1, UBIAD1, CHST6, EMC2, SIRT4, MMP14, EBF1, PRKAR1B, AFAP1, MAFB, SSBP4, TARDBP, BABAM2, SRGAP2, CDKL1, RBBP5, ZNF264, RSPO2, ERG
Column: 41467_2023_44451_MOESM16_ESM.xlsx-Blad1-Unnamed_3
Caption: genes in our meta-GWAS loci than other cell types (Fig. 3). In Supplementary Data **14**  Supplementary Data 14

Genes (26): JAG1, HS3ST3A1, SFRP4, MMP14, MAP4K5, MAFB, TRIB2, NEDD4, PXN, KLF3, LPP, SAV1, ERG, LIMD1, ANTXR1, TAB2, AFAP1, GLIS3, WNT7B, TNC, PTK2, DDR2, MYO1E, MYO1D, CHSY1, AKAP13
Column: 41467_2023_44451_MOESM20_ESM.xlsx-Blad1-Unnamed_1
Caption: in the supplements: list of prioritized genes, Supplementary Data 17; co-regulation analysis, Supplementary Data **18**  Supplementary Data 18

Genes (97): TNC, WNT7B, EXOSC10, DDR2, UBIAD1, PTPN4, MTOR, STARD3NL, AKAP13, SDK1, CFTR, PCMT1, UBA52, SALL4, ELMO1, ERG, HSF1, MYO1E, AURKC, MRPL52, DMAC2L, EPDR1, MMP14, DSTYK, EIF3E, LDHAL6B, SELENOS, AGO2, TFEB, KLF3, ACAN, WNT2, SFRP4, AEN, IKBKE, NEDD4, TARDBP, PTK2, DUSP3, MEOX1, CHRAC1, SRGAP2, CLN6, ELL, ISG20, LRRC25, CHSY1, TMEM98, LPP, DGAT1, KRTCAP3, DUXA, ZC3H12D, AFAP1, RALB, MYO1D, ANTXR1, MAP4K5, TMEM170A, HS3ST3A1, GLIS3, SAV1, BABAM2, LIMD1, GFPT1, SCX, TMCC2, TMEM177, TMEM81, ATP9A, MAFB, BHLHE40, CHST6, NUAK2, GPR141, EPB41L5, FGFR2, MASP2, CDK5R1, TMEM185B, TRIB2, JAG1, SULF1, GDF15, EMC2, TAB2, CFDP1, REX1BD, SUMO4, ETV4, CTRB1, CNTN2, ATXN10, PJA2, PXN, BCAR1, NME8
Column: 41467_2023_44451_MOESM9_ESM.xlsx-Blad1-Unnamed_1; 41467_2023_44451_MOESM19_ESM.xlsx-Blad1-Unnamed_1
Caption: Since effect sizes of blood and fibroblast eQTLs showed a high similarity (r = 0.**7**)  Supplementary Data 7

Genes (65): TFEB, ATXN10, NUAK2, MAFB, GPR141, CHSY1, ATP9A, SUMO4, REX1BD, IKBKE, MRPL52, BCAR1, AURKC, SELENOS, TMEM185B, TMEM170A, ZC3H12D, AFAP1, ACAN, NME8, CLN6, ISG20, GDF15, RALB, FGFR2, UBA52, MASP2, CDK5R1, TMEM81, SALL4, PTK2, HSF1, AEN, DMAC2L, NEDD4, LRRC25, PCMT1, EXOSC10, TMEM177, SDK1, SULF1, CNTN2, CTRB1, MEOX1, PTPN4, KRTCAP3, STARD3NL, EMC2, DUXA, WNT2, CFDP1, DGAT1, AGO2, ETV4, DUSP3, UBIAD1, TMEM98, SCX, EPB41L5, LIMD1, TARDBP, TMCC2, PJA2, EIF3E, CHRAC1
Column: 41467_2023_44451_MOESM22_ESM.xlsx-Blad1-Supplementary_Data_20_Genes_having_more_than_one_source_of_association_with_variants_linked_to_r2_0_8_genomic_loci_for_Dupuytren_s_disease_multiQTL
Caption: co-regulation analysis, Supplementary Data 18; multi-layer analysis, Supplementary Data 19; multi-QTL analysis, Supplementary Data **20**  Supplementary Data 20

Genes (21): DSTYK, TNC, DUXA, CHSY1, ELL, CFDP1, MTOR, TMEM170A, BCAR1, EPDR1, SDK1, PTK2, BABAM2, EIF3E, MAFB, TFEB, NEDD4, ELMO1, BHLHE40, CHST6, SRGAP2
Column: 41467_2023_44451_MOESM21_ESM.xlsx-Blad1-Supplementary_Data_19_Genes_with_variants_showing_associations_with_three_or_four_molecular_layers
Caption: prioritized genes, Supplementary Data 17; co-regulation analysis, Supplementary Data 18; multi-layer analysis, Supplementary Data **19**  Supplementary Data 19

Genes (105): EIF3E, DDR2, ST7, MSI1, ATXN10, SFRP4, MAFB, CFDP1, AKAP13, TARDBP, PXN, CHSY1, ASZ1, KDR, ZNF264, JAG1, C8orf34, PJA2, ZBTB40, HSF1, ZNF805, GLIS3, PTK2, NFATC2, MICAL2, STARD3NL, DUXA, CHST6, AFAP1, MYO1D, TMEM74, DMRT2, ADAMTS5, EXOSC10, MYO1E, BOP1, SERP2, CDKL1, GFPT1, ATP9A, TMEM177, KLHL6, ERG, MASP2, SAV1, BICDL1, ELL, DSTYK, LRRC3B, NME8, UBIAD1, GCN1, FGFR2, ZC3H12D, SDK1, RAB31, UST, ANTXR1, TFEB, PTPN4, SRGAP2, SLC6A20, ITGA11, WNT7B, PRKAR1B, HS3ST3A1, BHLHE40, TAB2, DGAT1, TNC, ISG20, MEOX1, LDHAL6B, GPR141, BABAM2, CFTR, TMEM98, EMC2, NUAK2, SUPT3H, MAP4K5, ELMO1, TMCC2, RSPO2, REX1BD, MTOR, WNT2, TRIB2, MMP14, ATE1, IKBKE, NIN, TMEM170A, EBF2, AGO2, MRPL52, MAN2A1, NEDD4, SACM1L, EPB41L5, EPDR1, LPP, SUMO4, ATL1, LIMD1
Column: 41467_2023_44451_MOESM10_ESM.xlsx-Blad1-Unnamed_20
Caption: variants with a considerable evidence was the highest for exonic variants (see Supplementary Data **8**)  Supplementary Data 8

Genes (7): PTPN4, CFDP1, GFPT1, AFAP1, TMEM98, MTOR, PJA2
Column: 41467_2023_44451_MOESM15_ESM.xlsx-Blad1-Unnamed_1
Caption: associated in SMR analysis with blood eQTLs, with consistent direction of effect (Supplementary Data **13**)  Supplementary Data 13

Genes (64): TAB2, DHX35, MYO1E, EXOC2, MTOR, SFRP4, NEDD4, C8orf34, ISG20, UST, PJA2, LRRC3B, PTK2, BOP1, RSPO2, CFDP1, TNC, STARD3NL, NUAK1, ELMO1, PTPN4, EBF2, EBF1, KDR, TRIB2, MICAL2, RAB31, ELL, ADAMTS5, ATXN10, BABAM2, LPIN1, TFEB, AFAP1, DDR2, DMRT2, SULF1, MYO1D, PRKAR1B, CHSY1, MAFB, HS3ST3A1, DDR1, MAP4K5, SDK1, LPP, SERP2, ST7, ANTXR1, DSTYK, LIMD1, FGFR2, WNT2, SRGAP2, WNT7B, ERG, ZBTB40, MMP14, ITGA11, MEOX1, TMEM74, DUXA, PXN, NFATC2
Column: 41467_2023_44451_MOESM7_ESM.xlsx-Blad1-Unnamed_4
Caption: 11,320 cases and 47,023 controls, tested at 8,123,121 variants after QC. Clumping analysis identified 8**5**  Supplementary Data 5

Genes (108): CHST6, EBF2, HSF1, EIF3E, BCAR1, ZC3H12D, TFEB, MAFB, WNT7B, CHSY1, EPB41L5, ITGA11, UST, MROH1, STARD3NL, MYO1D, FGFR2, TUBB, PTK2, SLC6A20, MEOX1, ERG, IER3, C8orf34, DDR1, ELL, WNT2, TMEM74, GTF2H4, TAB2, NFATC2, ISG20, TNC, FLOT1, ST7, TMEM81, TMEM185B, ZBTB40, MICAL2, RAB31, CFDP1, EMC2, SRGAP2, DUXA, BABAM2, SDK1, NEDD4, TRIB2, EXOSC10, BHLHE40, BOP1, AGO2, NIN, EPDR1, RPP21, MASP2, AFAP1, HS3ST3A1, CDKL1, ATE1, SERP2, GPR141, TMCC2, PJA2, VARS2, LPP, ANTXR1, PRKAR1B, DSTYK, MMP14, ELMO1, DGAT1, TARDBP, DDR2, MAP4K5, ATL1, DMRT2, SRM, LRRC3B, LDHAL6B, ADAMTS5, ATXN10, ASZ1, LIMD1, MTOR, RBBP5, RSPO2, MRPL52, UBIAD1, TMEM98, NUAK2, ATP9A, BICDL1, NME8, MYO1E, CFTR, PXN, TMEM177, CNTN2, SAV1, SACM1L, PTPN4, SFTA2, TMEM170A, SUMO4, KDR, IKBKE, MSI1
Column: 41467_2023_44451_MOESM8_ESM.xlsx-Blad1-Unnamed_12
Caption: high (r2 > 0.8) LD, respectively, with the identified 85 meta-GWAS SNPs (Supplementary Data **6**)  Supplementary Data 6

Genes (93): ATP9A, AFAP1, TMEM98, UBA52, LPP, TMEM81, AEN, HS3ST3A1, EXOSC10, KRTCAP3, JAG1, DDR2, MAFB, TMEM177, AKAP13, DUXA, DSTYK, DMAC2L, ERG, MMP14, TNC, NUAK2, ACAN, EIF3E, EPDR1, SFRP4, PJA2, GLIS3, MAP4K5, REX1BD, EPB41L5, ZC3H12D, MRPL52, CDK5R1, DUSP3, SELENOS, ETV4, EMC2, CTRB1, UBIAD1, CHST6, CHSY1, KLF3, AGO2, ELMO1, PCMT1, WNT2, TRIB2, AURKC, GFPT1, CLN6, TMEM170A, ELL, ISG20, MEOX1, GPR141, CFDP1, TFEB, WNT7B, MYO1D, ANTXR1, CFTR, PTPN4, STARD3NL, SAV1, LRRC25, BCAR1, FGFR2, CNTN2, TMEM185B, MTOR, CHRAC1, NME8, MASP2, MYO1E, ATXN10, GDF15, SULF1, RALB, PTK2, SDK1, PXN, TARDBP, NEDD4, SUMO4, TAB2, HSF1, DGAT1, SALL4, BABAM2, TMCC2, LIMD1, LDHAL6B
Column: 41467_2023_44451_MOESM19_ESM.xlsx-Blad1-Supplementary_Table_17_List_of_prioritized_genes_from_all_bioinformatic_follow-up_analyses
Caption: methods and results are available in the supplements: list of prioritized genes, Supplementary Data **17**  Supplementary Data 17

Paper: PMC10764787
